Paper: PMC12867689
Source: Rummagene, which extracts columns of genes from supplementary tables. Genes are given as human symbols even where the study used another organism, and not in the table's order.

Column: pnas.2504742123.sd06.xlsx-Data_File_S6_TCRB_IGH_pair_clon-receptor_type
Genes (5): IGL, IGK, TRA, IGH, TRB
